Paper: PMC11064835
Gene lists read by software from the paper's tables and supplementary files (Rummagene). Names were converted to human gene symbols, whatever the organism studied; row order is not kept.

Column: crc-23-0450-s05.xlsx-Sheet1-Gene
Genes (128): GUK1, NUDT4, FHIT, CANT1, RRM2B, DERA, PSPH, NME4, NT5C1A, NUDT18, RRM1, ENPP4, PHGDH, TYMS, PRPS2, AK2, GLDC, DHFR, PAPSS2, ENTPD1, NUDT3, RPIA, NUDT11, PRPSAP2, CMPK2, H6PD, GOT1, TALDO1, G6PD, PAICS, ENTPD3, PNP, DPYD, NT5C1B, ADSS1, ENTPD7, CAD, TK2, MTHFD1, APRT, NUDT9, CMPK1, NUDT10, IMPDH2, NME5, GMPS, NUDT16, IMPDH1, UCKL1, DTYMK, TK1, AK3, CDA, ENPP3, CTPS1, ENTPD8, PGM2, AMPD2, AK4, MTHFD2, NME2, DGUOK, AMPD1, NT5C2, GDA, URAD, UCK2, DLD, SAMHD1, DUT, PSAT1, NME1, CTPS2, MTAP, NUDT1, DPYS, NUDT15, PRPS1L1, PGD, NT5E, UMPS, RPE, AK9, MAPDA, XDH, PPAT, TYMP, AK7, ITPA, AK1, GCSH, PRPSAP1, RRM2, NME6, ADSL, UPP2, SHMT2, MTHFD2L, AMT, ADA, UPP1, NUDT2, UPRT, AMPD3, ENPP1, UCK1, DCK, PAPSS1, ATIC, GART, GMPR2, MTHFD1L, PFAS, NME3, SHMT1, UPB1, PRPS1, NT5C, ENTPD5, ADK, NT5M, DCTD, NME7, HPRT1, DHODH, GNMT, HINT1, GOT2

Column: crc-23-0450-s07.xlsx--Gene
Genes (130): CMPK2, GDA, UCK2, AK9, NUDT9, HPRT1, IMPDH1, NME5, NME1, ENPP4, ENTPD7, PPAT, NT5C, PGM2, TK1, AMPD3, FHIT, URAD, AK2, ENTPD3, AK4, NUDT16, PFAS, RPIA, RRM2, NUDT2, G6PD, DHODH, NUDT15, NUDT4, TYMP, CTPS1, XDH, ATIC, DPYS, PNP, NUDT1, UPP1, CAD, CANT1, ENTPD1, NME7, UMPS, IMPDH2, PAPSS1, UPP2, PDE4A, PRPSAP2, MTAP, NT5C1B, DCTD, MTHFD2, ENTPD8, ADSL, GCSH, SHMT1, NUDT18, ENTPD5, AMPD1, SHMT2, PSAT1, TALDO1, NME4, NUDT11, ENPP3, PAICS, NT5E, CMPK1, PRPS2, NME2, UPB1, AK7, NME6, UCKL1, HINT1, APRT, RRM1, TK2, MTHFD2L, PRPS1, MTHFD1L, AMT, AMPD2, PAPSS2, DGUOK, AK3, CTPS2, NT5C1A, NME3, SAMHD1, ENPP1, GUK1, PGD, RRM2B, GNMT, H6PD, DTYMK, GMPS, PRPSAP1, NUDT10, PDE2A, GOT1, ADA, NT5C2, CDA, GMPR2, AK1, DCK, DPYD, PRPS1L1, DLD, MTHFD1, ADK, TYMS, PSPH, GOT2, PHGDH, ITPA, NT5M, GLDC, UPRT, DHFR, DUT, ADSS1, MAPDA, NUDT3, RPE, GART, DERA, UCK1

Column: crc-23-0450-s09.xlsx-Sheet1-31_common_genes_between_both_CRISPR_KO_screens_and_DepMap_data
Genes (31): PSAT1, GCSH, GOT2, DPYD, MTAP, PAPSS1, CANT1, ITPA, UMPS, GDA, NT5C1B, TYMP, DHFR, ENTPD8, UCKL1, GNMT, IMPDH1, MTHFD1L, AMT, NUDT9, GART, RPIA, ADSL, AK1, TK2, UCK2, NT5C2, PRPSAP1, CTPS2, UCK1, ENPP4

Column: crc-23-0450-s10.xlsx-Sheet1-GeneID; crc-23-0450-s11.xlsx-Sheet1-HEAVY_FRACTION; crc-23-0450-s11.xlsx-Sheet1-TOTAL_mRNA
Genes (125): HPRT1, DUT, ENTPD1, ADSS1, IMPDH1, HINT1, PSAT1, GUK1, ENPP1, APRT, ENTPD5, SHMT1, NUDT2, CTPS2, NT5C2, PRPS1, NUDT15, RRM2B, DHFR, PNP, PRPS1L1, CAD, DERA, PHGDH, ENTPD7, DGUOK, AK3, CDA, UPP1, MTHFD2L, ADK, UPB1, GNMT, IMPDH2, SAMHD1, DTYMK, GMPR2, GOT1, TYMP, GLDC, TK1, CTPS1, UCK2, PAPSS2, DCK, MTHFD1, XDH, UMPS, ENTPD8, RRM2, NUDT16, NUDT9, PSPH, NT5E, ADA, PRPSAP1, SHMT2, PAICS, NUDT1, PFAS, AK9, UCK1, NME7, MTAP, NME6, PGM2, DCTD, AMPD2, DPYS, TYMS, CMPK2, UCKL1, DPYD, ITPA, ENPP4, TK2, NME3, CMPK1, NT5M, GOT2, MTHFD2, NME5, AK4, H6PD, NT5C, UPP2, NUDT11, AK2, DHODH, MAPDA, GCSH, PAPSS1, GDA, UPRT, DLD, NT5C1B, AMPD1, CANT1, ADSL, AK7, G6PD, PRPS2, AK1, RPE, PRPSAP2, NME4, GART, GMPS, FHIT, PPAT, NUDT4, ATIC, AMT, NME1-NME2, NUDT10, TALDO1, NT5C1A, MTHFD1L, NME1, PGD, ENTPD3, ENPP3, RPIA, AMPD3, RRM1

Column: crc-23-0450-s10.xlsx-Sheet1-GeneName; crc-23-0450-s11.xlsx-Sheet1-GeneName; crc-23-0450-s11.xlsx-Sheet1-GeneName_1; crc-23-0450-s11.xlsx-Sheet1-GeneName_2
Genes (127): NT5M, AMPD1, AMT, GOT1, UMPS, ADK, TYMS, CMPK2, APRT, PHGDH, HINT1, DLD, RRM1, GDA, PGM2, H6PD, UCKL1, RRM2B, PAPSS1, GNMT, PAPSS2, NME6, RPE, FHIT, NUDT2, DPYS, ENTPD7, NT5C2, AK4, MAPDA, NT5C1A, CAD, TK1, AK7, MTHFD2L, DGUOK, NUDT10, NME7, NUDT16, NUDT9, MTHFD1L, AK1, ENTPD5, NUDT18, CANT1, ENPP3, ENTPD8, UPP2, DUT, RRM2, MTAP, G6PD, PRPS2, ENTPD3, CTPS2, AK2, DTYMK, UCK1, NUDT3, UPRT, CDA, HPRT1, PSAT1, AMPD2, XDH, NUDT4, RPIA, UPB1, GUK1, TK2, NUDT1, DERA, IMPDH1, GCSH, NME4, AMPD3, GMPS, DHFR, ITPA, ENPP1, NT5E, ATIC, PNP, PSPH, NT5C1B, TALDO1, ENTPD1, SAMHD1, NME2, AK9, PGD, AK3, NUDT11, PAICS, GLDC, CTPS1, GOT2, DCTD, PRPSAP2, PPAT, NUDT15, TYMP, DCK, NME3, GMPR2, SHMT1, ADSS1, DHODH, IMPDH2, UPP1, PRPSAP1, ADSL, CMPK1, GART, UCK2, ADA, NME5, SHMT2, PFAS, NT5C, ENPP4, DPYD, PRPS1, MTHFD2, PRPS1L1, NME1, MTHFD1

Column: crc-23-0450-s12.xlsx-PATIENT_DATA_oncoprint_denovopu-track_name
Genes (40): ADSS1, PRPS2, AK7, MTHFD1L, PRPS1L1, AK1, AK4, IMPDH1, AK2, IMPDH2, MTHFD2, GMPS, TYMS, DLD, PSAT1, PFAS, ATIC, MTHFD2L, DHFR, MTHFD1, SHMT2, MTAP, GNMT, ADSL, PHGDH, AK9, GCSH, PAICS, PPAT, GART, AK3, DGUOK, ADK, PSPH, SHMT1, GUK1, AMT, GLDC, PRPSAP1, PRPS1
